Source: Rummagene, which extracts columns of genes from supplementary tables. Genes are given as human symbols even where the study used another organism, and not in the table's order.

Genes (6): CD4 CD69 CD8A GZMB IL13 SELPLG
Column: jciinsight-9-181788-s154.pdf-1-Antibody

Genes (720): AAMDC AARSD1 ABHD8 ACAT2 ACO2 ACOT8 ADAM23 ADGRG1 ADGRG3 ADIRF ADM AGAP6 AGO3 AGPAT2 AGTRAP AIMP2 AKAP17A ALDH1A3 AMDHD2 ANAPC11 ANAPC15 ANG ANKRD28 ANTKMT AP1S1 AP2A1 AP3S2 APBA2 APH1A APOD APOE AREG ARHGAP45 ARHGEF40 ARL15 ARL17B ARSG ATF3 ATF6B ATG4D ATOX1 ATP23 ATP5F1A ATP5F1B ATP5F1C ATP5F1D ATP5F1E ATP5IF1 ATP5MC1 ATP5MC2 ATP5MC3 ATP5ME ATP5MF ATP5MG ATP5MJ ATP5MK ATP5PB ATP5PD ATP5PF ATP5PO AZGP1 B3GAT2 BABAM2 BASP1 BATF BAX BCAS4 BECN1 BEST1 BICDL1 BLOC1S5 BLVRB BMI1 BORCS8 BRAF BRI3BP BST2 BTG1 BUD23 BUD31 C1orf56 CALD1 CALR CAPG CAPN12 CARMIL2 CAV1 CCDC102A CCDC107 CCDC32 CCDC71 CCL2 CCL3 CCL3L3 CCL4 CCL4L2 CCN1 CCN2 CCNQ CCZ1 CCZ1B CD226 CD3G CD40 CD63 CD7 CD79A CD9 CD99 CEBPB CEBPD CEMIP2 CENPX CEP89 CERS4 CFAP298 CH25H CHCHD5 CHMP3 CHPT1 CIDEB CISD3 CLDN4 CLDN5 CLIC3 CLIC4 CLPP CMSS1 CNBD2 CNOT9 COL1A2 COL3A1 COL5A1 COL6A3 COMMD6 COP1 COPG2 COPS9 COQ7 CORO1B COX14 COXFA4L3 CRACR2A CREB3 CRYAB CRYBG1 CSKMT CSNK1E CST3 CTNND1 CTSA CTSZ CTTNBP2NL CXCL1 CXCL13 CXCL2 CXCL3 CXCL8 CYBC1 CYBRD1 CYP1B1 CYREN DAB2 DAPK2 DCAF1 DCBLD1 DCN DCTN3 DDI2 DDIT4 DDT DDX39B DENND10 DGCR6L DHRS4 DHRS4L2 DLST DMAC1 DMAC2 DNAJC11 DNAJC7 DOHH DRC2 DUSP1 DUSP23 DYNLL2 ECHS1 ECPAS EGLN2 EGR1 EIF4A1 EIF5A ELK3 ELOA ELOB ELOC ELOVL6 EMC6 EMP1 ENDOG ENPP5 EPHA1 EPPK1 EPS8 ERBIN ERCC1 ERCC3 ERCC4 ERCC5 ERCC6 ERCC6L2 ERG28 ERN1 ERV3-1 ESS2 EVA1C F8A1 FABP4 FAHD2A FAM133B FAM177A1 FAM241A FBXL15 FCER1G FCGR3A FDX2 FGFBP2 FGFBP3 FITM2 FKBP5 FMC1 FNBP1L FOS FOSB FRG1 FSTL1 FTL FUOM FXYD2 FYB1 G0S2 GABPB1 GADD45GIP1 GAN GCHFR GDF11 GFOD1 GIMAP5 GLIPR2 GNGT2 GOLM1 GON7 GPHRA GPHRB GPM6B GPSM2 GRK2 GRK4 GSN GSTP1 GTF2I GTF2IRD2B GTPBP6 H2AC25 H3-3A HACD2 HASPIN HBP1 HDAC11 HEBP1 HIKESHI HMGN5 HMOX1 HNRNPA1L3 HNRNPH2 HTRA1 HYI HYPK IAH1 IFI27L2 IFRD2 IFT20 IGFBP2 IGFBP6 IGFBP7 IL2 IL6 INTS11 INTS6L IRAK3 ITGA1 ITGAE JAML JCHAIN JDP2 JOSD2 JPT1 JUN KAT5 KBTBD4 KCNC4 KHDC4 KIAA1328 KIFBP KIT KLF4 KLHL23 KLRC1 KLRD1 KLRF1 KMT5B KPNA5 KRT10 KRT17 KRT19 KRT5 KRT6B KRT7 KRT81 KSR1 KTI12 KYAT3 LAMTOR1 LENG8 LGALS1 LMNA LNPEP LNPK LRCH3 LRRC37A2 LRRC75A LSM7 LUC7L2 LUM LYRM9 M6PR MACO1 MAFK MAGOH MAML3 MAP3K12 MARF1 MBD5 MCRIP1 MCRIP2 MCUB MED30 MED31 MESD METTL26 METTL9 MFSD12 MGLL MGMT MGP MGST1 MGST3 MIA2 MIF MIGA1 MIGA2 MINDY2 MINK1 MLC1 MLX MMP14 MMP24OS MMP3 MMP7 MOB4 MPG MPPE1 MPZL1 MPZL2 MRM3 MRPS12 MRPS17 MRPS18C MRPS7 MT1E MT2A MTHFD2L MTHFS MTLN MTPN MTREX MUCL1 MYBBP1A MYCBP MYDGF MZT2A MZT2B NACA NACA2 NAXD NAXE NBDY NBL1 NBPF19 NCF1 NCKAP1 NCR1 NCS1 NDUFAF3 NDUFAF8 NDUFB10 NDUFB2 NDUFB7 NDUFS8 NECTIN2 NECTIN3 NEU3 NFIB NFKBIA NFKBIL1 NHSL2 NIPSNAP2 NKAPD1 NLRP3 NMB NOC2L NOMO1 NOP10 NOP53 NPC2 NPEPL1 NPIPB5 NPM3 NQO1 NRDC NSD3 NSMCE3 NTAN1 NTMT1 NUDT1 NUDT14 NUDT3 NUPR1 OGA OPN3 OTUD7A OTULINL P2RY11 PABPN1 PALLD PANK3 PATJ PAWR PAXX PCNX1 PCNX2 PCNX3 PCNX4 PDIA3 PDIA6 PDK4 PDLIM4 PDRG1 PEX10 PEX26 PFDN6 PHF11 PHKG1 PHLDA2 PIK3IP1 PILRB PINK1 PIP4P1 PKIG PLAAT3 PLAU PLBD2 PLEKHJ1 PLPBP PLPP3 PLXNB2 PNKP POFUT4 POLE4 POLR2L POLR2M PPIL2 PPP1CA PPP1R14B PPP1R15A PPP1R2 PPTC7 PRDX1 PRELID1 PRKCZ PRKRIP1 PRR7 PRXL2C PSMB7 PSMD3 PSMD4 PTGDR PTPN7 PTPRN2 PTRH1 PYURF RAB13 RAB31 RAB34 RAB40B RAB4B RAB5IF RABAC1 RABL2A RABL2B RACK1 RAMAC RASSF4 RBAK-RBAKDN RCC1L RDH14 RECQL RELL2 RETREG2 RETREG3 REX1BD RFFL RFX2 RGP1 RHOB RHOC RHOF RIPOR2 RMC1 RMP64 RNASE6 RNASEK RNF130 RNF169 RNF5 RPL13A RPL21 RPP21 RPS14 RPS18 RPS19BP1 RPS26 RPSA RPSA2 RTF2 RTL8C RTRAF S100A10 S100A11 S100A16 S100A2 S100A6 S100A9 SAA1 SAMD1 SARDH SCAND1 SCGB3A1 SCNM1 SCO2 SCRG1 SDR39U1 SELENOF SELENOH SELENOK SELENOM SELENOS SELENOT SELENOW SEM1 SERPINE2 SERTAD1 SFT2D2 SGK3 SH2D1B SH3BP5 SHTN1 SINHCAF SLC16A10 SLC25A19 SLC25A6 SLC39A1 SLC71A1 SLC71A2 SLC7A6OS SMIM26 SMIM29 SMIM3 SMIM30 SMN1 SMN2 SNAPC5 SNCA SNRPN SPARC SPART SPATC1L SPI1 SPIN2B SPINK2 SPINT1 SPMIP8 SPON2 SPOUT1 SPRY1 SQOR SRGAP2C SRPRA SRSF9 STMP1 STN1 STOML1 STUB1 SUMF2 SYNC SYNE3 TACSTD2 TAF13 TAGLN2 TALDO1 TAX1BP3 TBC1D14 TBC1D7 TEN1 TENT2 TENT4B TENT5C TGFBI THAP12 THOC3 THY1 TIAM2 TIMM13 TIMP3 TM4SF1 TMED8 TMEM141 TMEM160 TMEM183A TMEM191B TMEM191C TMEM208 TNFAIP6 TNFRSF12A TOMM70 TPRG1 TRIR TRMT61A TRMT61B TSC22D3 TSPAN31 TSPAN4 TSPO TTLL3 TUBA1B TUBB4B TUBB6 TUT4 TUT7 TXN TXNIP TYROBP TZMP1 U2AF1 UBE2E3 UFD1 UQCR10 UQCR11 UQCRH UROS UTP11 UTP25 UTP4 VAMP7 VAMP8 VASP VGLL4 VIM VIRMA VPS26C VSIR VTI1B VWDE WASHC1 WASHC2A WASHC4 WDR70 WDR83OS WDR86 WFDC2 WHR1 WHRN XCL1 XCL2 YIF1A YIPF2 YPEL1 ZBED1 ZBTB37 ZBTB42 ZDHHC24 ZDHHC9 ZFP36 ZMAT5 ZNF121 ZNF141 ZNF219 ZNF32 ZNF428 ZNF496 ZNF516 ZNF526 ZNF606 ZNF623 ZNF677 ZNF844 ZNF846 ZNF891 ZNG1A ZNG1B
Column: jciinsight-9-181788-s156.xlsx-Breast_Tissue_vs_Milk-gene

Paper: PMC11530127
